Paper: PMC5358692
Gene lists read by software from the paper's tables and supplementary files (Rummagene). Names were converted to human gene symbols, whatever the organism studied; row order is not kept.

Column: ijmm-39-02-0317.nxml--Gene
Caption: quantified using a SYBR-Green qPCR kit (Roche). The primer nucleotide sequences are listed in **Table I**  Oligonucleotide primers used in RT-qPCRGAPDHRUNX2OCNPPARG2LPLSOX9MMP13
Genes (7): BGLAP GAPDH LPL MMP13 PPARG RUNX2 SOX9
